Paper: PMC12517204
Source: Rummagene, which extracts columns of genes from supplementary tables. Genes are given as human symbols even where the study used another organism, and not in the table's order.

Column: IJOG-2025-5573323-s009.pdf-0-Unnamed_7
Genes (12): MYH9, RPN1, MYL6, OXSM, TLN1, SLC3A2, NDUFA11, PDLIM1, SLC7A11, NCKAP1, NUBPL, NDUFS1

Column: IJOG-2025-5573323-s004.pdf-0-b_TNFSF9_VTCN1
Genes (39): LAG3, TNFSF15, CD44, ICOSLG, BTLA, CD276, CD27, TNFRSF18, CD28, ADORA2A, IDO1, CD200R1, LGALS9, TNFRSF25, CD80, CD70, PDCD1LG2, TNFRSF14, KIR3DL1, CD40, TMIGD2, CD200, TNFRSF4, CD244, BTNL2, LAIR1, CD160, TNFRSF8, CD40LG, TNFSF14, IDO2, CD48, CD274, CTLA4, HAVCR2, TNFSF4, CD86, TNFRSF9, TIGIT
